Paper: PMC13527594
Source: Rummagene, which extracts columns of genes from supplementary tables. Genes are given as human symbols even where the study used another organism, and not in the table's order.

Column: FSB2-40-e72204-s001.xlsx-Table_S1-Unnamed_1
Genes (658): DCN, PEBP1, FITM1, LONP1, CAT, TF, YBX3, KRT1, PAX3, FLNA, PTPMT1, ACTN1, FGB, PLG, PDLIM5, PDLIM7, UBL5, EIF3A, HAGH, KRT36, PLIN2, MYOM1, ACTN2, RPL18A, ANXA2, COQ8A, TAGLN, DCXR, CAMK2A, PCBP1, TPM3, PGK1, NID1, LYPLA1, ATP1A1, VDAC3, EEF1G, ANXA3, GYS1, ANXA6, CAVIN1, UBA1, ATP1A2, HSPA4, DDTL, PA2G4, HPX, APOA2, NSFL1C, NEB, COPS3, PSMA1, NDUFS8, MT-CO2, HADH, DES, RTN2, HSP90AA1, ESD, NDUFB7, NDUFS1, GGT5, RPLP1, GLOD4, YBX1, COX7A2, CAND2, DYSF, ORM2, ATP5MG, AHSP, APOA1, COL6A1, HSPA9, ATP5ME, HSPA5, HSPA1A, ATP5F1B, MYH11, ALDH1A1, ARHGDIA, SPTB, CCT8, PLN, TPM1, FGG, BPGM, ACSL1, PSMA7, CKB, SOD1, OBSCN, C3, XIRP1, APEH, PRDX3, NDUFA13, COX6B1, SGCA, CAPN2, MYH4, HNRNPA1L2, CALR, LDHA, SERPINB1, HIBADH, FGA, ALDH1B1, PSMA6, ORM1, PPIA, ATP5MK, CRYZ, CDH13, IDH3G, NOL3, ATP5F1A, HNRNPA2B1, RNF2, HBG1, MDH1, CHCHD3, RPSA, HSD17B10, MAP3K20, UQCRH, SMTNL1, PREP, LAMP2, SLC25A11, GLO1, MYOM2, NDUFA8, ATP5MF, GBP1, WDR11, ETFB, MYOZ1, JPH1, SERPING1, ANXA4, CAP1, KRT10, ATP5MC1, COQ9, GOT2, EEF2, KRT2, ACOT1, ACP1, PRDX6, KRT84, LACTB, MYOZ3, LTA4H, COL6A3, NDUFA11, ENO1, H2AC4, HBE1, MYOM3, HSPG2, RAD23B, SUCLA2, AK3, KRT6A, ALDH4A1, L2HGDH, SYNPO2L, RPL19, CCT4, WDR1, NDUFA7, TNNI2, LAMC1, SIRT3, APOB, SMYD1, RAB10, YWHAG, DLST, TRMT11, ADSL, TNNC2, VDAC2, ATP5F1C, MYBPC1, KLHL40, ACAT1, PTGES2, PSMA3, MYBPC2, NDUFB5, GNB1, RPLP2, ATP5PF, AGL, SH3BGR, EIF4A2, SAMM50, MYH9, FHL3, HSP90AB1, ACADVL, PDHB, ERLIN2, TMEM109, LAMB2, S100A6, PCDHA1, C1QBP, ACTA1, UBE2N, AAMDC, TCP1, RPS14, GAPDH, BLVRB, NT5C3A, ARL6IP5, DGLUCY, HDHD5, MAPRE2, RPS13, SYNM, HBG2, PSMB4, NDUFB9, KRT85, SERPINB6, H1-2, FASN, GPD1, TMOD4, PGM1, USP5, ADPRHL1, FHOD1, MYL3, TNNT3, CRAT, RPL9, ZBTB38, AMBP, FAM162A, TENM4, MGST3, NDUFA10, PTGR2, DDB1, CCDC158, MACROD1, HEBP2, STBD1, ZNF142, CCT2, CKM, ATP5F1D, IMMT, PGAM2, UBE2L3, KCNC1, SERPINA1, NDUFB3, PSMA5, PKM, AK1, ECHS1, KRT9, PSMA4, MYPN, PSMB6, LTBP3, PRDX1, RPL7A, UBN2, SIK3, H2BC1, PFN1, ITIH2, CAP2, APOA4, PFKM, RPLP0, TMEM70, UFD1, TGM2, IDH3A, TPM2, SLC34A3, SERPINC1, MTCH2, NPEPPS, PACSIN3, DPT, RACK1, TRIM72, GOT1, C4A, OGDH, DNAH2, TUBA8, HADHA, RPS8, IDH2, AFG3L2, ACTC1, CANX, HBD, RPL15, NDUFB11, PHB2, MAP4, FTH1, NDUFB1, NIPSNAP2, MACF1, RPL8, CSRP3, RPS4X, PDHA1, NDUFS2, CBR1, APOC3, PRPS1, JSRP1, SYCP1, PHB1, LDB3, GSN, ANXA11, PHKG1, CALD1, RAD23A, PADI2, FBP2, COXFA4, OLA1, ENO3, SLC2A1, YWHAB, BEND2, BOLA2, RPL12, FH, NDUFAB1, COX6C, PAFAH1B2, BIN1, HNRNPK, RPL27A, CLTC, PDLIM1, PPP3CA, SRL, VIM, GPT, COL6A2, COX5A, ST13, MLPH, PVALB, KRT16, MYH7, PARK7, NDUFS3, PNP, MYLK2, SERPINA3, ALDH1A2, KIFC2, ATP5PD, PLIN4, ANK1, BAZ1B, SYPL2, BEX1, COX5B, LMCD1, TMEM198, HSPE1, NACA, MYBPH, DDAH1, AIFM1, ECH1, HSPB2, PPP2CA, PANK4, ANXA1, ALDH9A1, COL1A2, MGST2, SOD2, GPI, COPS5, KRT34, NEXN, ATP2A1, PRKAR1A, H2BC3, CRYAB, DUXA, SLC4A1, UGP2, CYB5R1, HSPA2, MYH8, CALM1, PLA2G4F, BIN3, COL4A2, LRPPRC, PSMA2, PRKACA, REEP5, HHATL, YWHAE, TNNI1, USP14, HSDL2, EPHX1, HK1, IDH1, UBE2V1, AKR1C1, SYNPO2, CYC1, RPL4, C4orf54, HSPA8, ACADS, SUCLG2, TTR, CAPZA2, PSMD3, TBC1D22B, STIP1, TXN, EEF1D, HSPH1, NDUFS5, AKR1B1, A1BG, ANXA5, HSPD1, PHPT1, ADSS1, KRT31, HNRNPL, CFL1, ITIH1, LAMA2, TNNT1, TKT, CKMT2, SDHB, AMPD1, ETFA, PRKAR2A, NDUFA9, RPL35, CASQ2, HP, SMPX, DLAT, TPI1, TTN, TCAP, H3-4, AHNAK, SMTNL2, NDUFV1, UQCRB, SLC25A12, SELENBP1, KRT33B, LUM, DHRS7, MTHFD1, HADHB, CTSD, BAG3, APOBEC2, DMD, UQCRC2, RYR1, COX4I1, MYOZ2, TPSAB1, FBN1, CRYBG3, NNT, KLHL41, A2M, RTCA, CLU, MYL6B, PDLIM3, SPTBN5, S100A1, LRRC20, ENOPH1, PGP, HINT1, NDUFS6, GLRX, CAPN1, ADH1A, THBS4, ANKRD2, CMBL, SLC25A3, TSN, STAG1, DLEC1, SYNPO, FABP4, ACADM, ATP2A2, MDH2, TUBB, MYL11, AARS2, CS, AZGP1, KPNB1, UQCRFS1, GSTM2, PCMT1, PLIN3, PCYOX1, MPST, GYG1, MYH1, ACAA2, PLCD4, ECI2, COX7B, APOE, FABP3, ALAD, DLD, TUFM, POTEF, ACOT13, LMNA, ALDOA, PPP2R1A, FLNC, MYH2, PBXIP1, SPTA1, RABEP2, CLYBL, GSTO1, UBAC1, UQCRQ, ATP5PO, ZNHIT6, MYL1, GPD1L, CASQ1, RPS27A, H3-5, RTN4, DECR1, ANXA7, COX7A1, PCBD2, UQCR10, CYRIB, COX7C, HBB, ATP5PB, ACO2, DUSP3, NDUFB10, NDUFB8, MT-ND6, PYGM, COL1A1, QDPR, SLC25A4, UQCRC1, ASPN, HSPB1, PLEC, OSBPL10, NDUFA3, PSMD2, OGN, ACYP2, OPTN, BANF1, RNH1, RPL7, MYL2, PDHX, TLN1, PRDX5, ALB, HSPB7, VCP, NME1, TNNC1, VAPB, DMTN, GATD3, CFL2, CP, MB, VDAC1, KNG1, PRDX2, CA3, NAP1L4, ABHD14B, NDUFC2-KCTD14, LGALS1, AKR1A1, CYCS, LDHB, ECI1, SERPIND1, CAV1, H4C1, GSTP1, EHD2, TTC4, IFIT2, CYB5R3, LATS1, NDUFB4, NUCKS1, SDHA, MYOT, TUBA4A, ACTB, NDRG2, NDUFA5, FHL1, RPL29, PSMD11, EPRS1, EEF1A2, VCL, HSPB6, UBE2M, CAPZB, CA1, FN1, RPL30, HBA1, NDUFV2, PFN2, CA2, ACTN3
